Source: Rummagene, which extracts columns of genes from supplementary tables. Genes are given as human symbols even where the study used another organism, and not in the table's order.

Genes (13): BCL6, CD86, CEBPB, CCR5, CSF3R, CASP10, CD4, CD80, CCR8, CCL2, BTK, CD1A, CD8A
Column: JEM_20200344_TableS3.docx-0-B2M
Caption: validate that neutrophil recruitment signatures are present in NEC samples (Table S1 B and **Table S3**)  lists the Nanostring genes  Click here for additional data file

Genes (14): FN1, CXCR3, HLA-DQA1, CXCL10, GFI1, FOXP3, CXCR6, CXCR4, DEFB4A, CXCL2, CXCL13, HAVCR2, GATA3, EGR1
Column: JEM_20200344_TableS3.docx-0-CXCL1
Caption: validate that neutrophil recruitment signatures are present in NEC samples (Table S1 B and **Table S3**)  lists the Nanostring genes  Click here for additional data file

Genes (11): IL1B, IL20, IL3, IL17B, IL22, IL27, IFNAR1, IL2, IL12B, IKZF3, IL36R
Column: JEM_20200344_TableS3.docx-0-HLA-DRB3
Caption: validate that neutrophil recruitment signatures are present in NEC samples (Table S1 B and **Table S3**)  lists the Nanostring genes  Click here for additional data file

Genes (14): PRF1, KLRC2, LILRA5, ITGAX, NFKBIA, IL9, PDGFB, MME, KLRD1, NFKBIZ, IRAK2, IL6, CXCL8, ITGA5
Column: JEM_20200344_TableS3.docx-0-IL32
Caption: validate that neutrophil recruitment signatures are present in NEC samples (Table S1 B and **Table S3**)  lists the Nanostring genes  Click here for additional data file

Genes (10): TNFAIP3, TNFSF13B, STAT4, SOCS3, TNFRSF8, S100A8, TLR5, TBX21, TLR3, S100A9
Column: JEM_20200344_TableS3.docx-0-RORC
Caption: validate that neutrophil recruitment signatures are present in NEC samples (Table S1 B and **Table S3**)  lists the Nanostring genes  Click here for additional data file

Genes (25): CD24, FCGR1A, CD274, CD19, NCR1, FUT4, CEACAM8, EPCAM, PTPRC, CXCR5, ITGAE, CCR7, NCAM1, CD38, CD163, CD69, CXCR3, CCR4, IL7R, CD14, CD7, CCR6, CD4, FOXP3, CD27
Column: JEM_20200344_TableS2.docx-0-Marker
Caption: and peripheral immune disturbances in patients with NEC. Using a suspension mass cytometry, CyTOF (**Table S2**)  lists antibodies used in CyTOF, IMC, and flow experiments  Click here for additional data file

Paper: PMC8289692
